Paper: PMC11468960
Gene lists read by software from the paper's tables and supplementary files (Rummagene). Names were converted to human gene symbols, whatever the organism studied; row order is not kept.

Column: ADMA-33-2103737-s001.pdf-2-Gene
Genes (14): ENO1 COL6A1 PKM COL3A1 DCN COL6A3 HSPG2 COL6A2 FN1 COL2A1 VIM THBS1 ANXA2 COL1A2

Column: ADMA-33-2103737-s001.pdf-2-Gene_1
Genes (14): TF HAPLN1 PRELP OGN ALB MFGE8 ACAN FMOD MATN3 SRPX2 GSN COMP BGN CHAD
